Paper: PMC12614498 (part 4 of 5)
Source: Rummagene, which extracts columns of genes from supplementary tables. Genes are given as human symbols even where the study used another organism, and not in the table's order.

Column: NIHMS2108845-supplement-MMC18.xlsx-PBMC_Probes_hg38-gene_name
Genes (2259): A1CF, ABAT, ABCA2, ABCA7, ABCB5, ABCC8, ABCG2, ABI2, ABI3, ABLIM1, ABLIM2, ABO, ABR, ACADVL, ACKR2, ACOT11, ACOT7, ACOXL, ACSF3, ACSL1, ACSL5, ACSL6, ACTC1, ACTG1, ACTL6B, ACTN1, ACY3, ADAM12, ADAM19, ADAM33, ADAMTS13, ADAMTS17, ADAMTS2, ADAP1, ADAP2, ADARB2, ADCY3, ADCY7, ADCY8, ADCY9, ADCYAP1, ADD1, ADORA1, ADORA2A, ADORA3, ADRA1A, ADRA2C, ADRB3, AFAP1, AFF3, AGAP1, AGAP2, AGER, AGO2, AGPAT1, AGRN, AHNAK, AHRR, AIFM3, AIMP1, AK5, AK8, AKAP12, AKAP13, ALDH1A2, ALDH1L1, ALDH3B1, ALG1, ALK, ALPL, AMMECR1, AMOTL1, AMPD3, AMZ1, ANAPC16, ANGPT1, ANGPT2, ANGPT4, ANK1, ANK3, ANKMY1, ANKRD11, ANKRD13B, ANKRD13D, ANKRD2, ANKRD33, ANKRD44, ANKS1B, ANO1, ANO2, ANO4, ANO7, ANO9, ANXA6, AOX1, AP3B2, APBA2, APBB2, APC2, APLNR, APOBEC2, APOM, APP, AQP10, AQP9, ARHGAP22, ARHGAP23, ARHGAP26, ARHGAP27, ARHGAP35, ARHGAP36, ARHGAP4, ARHGAP40, ARHGAP6, ARHGAP8, ARHGEF10, ARHGEF15, ARHGEF17, ARHGEF25, ARHGEF3, ARHGEF33, ARHGEF38, ARHGEF4, ARHGEF6, ARHGEF7, ARHGEF9, ARID1B, ARID3A, ARID5B, ARL9, ARNT2, ARPC1A, ARPC4-TTLL3, ARPP21, ARRB1, ARSG, ART3, ART4, ARTN, ARVCF, ARX, ASAP1, ASB1, ASB10, ASB15, ASB18, ASCC1, ASGR1, ASPG, ASPRV1, ATCAY, ATF6B, ATF7, ATG14, ATN1, ATP10A, ATP11A, ATP13A4, ATP1A1, ATP1B1, ATP2A3, ATP2B2, ATP2C2, ATP4A, ATP6V0B, ATP6V1B1, ATP8A2, ATP8B4, ATXN1, ATXN7L1, AURKB, AUTS2, AXIN2, B3GALT4, B3GALT5, B3GAT1, B4GALNT2, B4GALNT3, B4GALNT4, B4GALT2, BAALC, BABAM1, BACH2, BAG6, BAIAP2, BAIAP2L2, BANK1, BANP, BARHL1, BARX2, BATF3, BCAN, BCAR3, BCAS1, BCAS3, BCAT1, BCL11A, BCL11B, BCL2, BCL2L1, BCL2L2, BCL6, BCL7A, BCOR, BCR, BEGAIN, BEND7, BEST1, BGN, BIK, BLCAP, BLK, BMP8A, BPIFB1, BRD2, BRD4, BRF1, BRINP2, BRSK2, BTBD19, BTG1, BTNL2, C10orf120, C10orf95, C11orf21, C11orf87, C12orf60, C14orf39, C16orf82, C16orf95, C17orf107, C19orf25, C19orf81, C1QL3, C1QTNF5, C1QTNF7, C1RL, C1orf141, C1orf94, C2, C22orf39, C22orf42, C2CD2, C2orf15, C3, C3orf62, C5AR1, C5AR2, C6orf47, CA10, CA12, CABLES1, CACNA1A, CACNA1B, CACNA1C, CACNA1E, CACNA2D2, CACNA2D3, CACNA2D4, CACNB2, CACNG2, CACNG6, CACNG7, CADM1, CALCB, CALN1, CAMK2A, CAMK2B, CAMTA1, CAMTA2, CAPN3, CAPS2, CAPZB, CARD14, CARHSP1, CASR, CAST, CATSPER4, CAV2, CBFA2T3, CBX8, CCDC106, CCDC12, CCDC146, CCDC166, CCDC180, CCDC181, CCDC3, CCDC33, CCDC78, CCDC88C, CCL25, CCNA1, CCND2, CCNY, CCR2, CCR6, CCR7, CD1B, CD1E, CD244, CD247, CD27, CD52, CD58, CD81, CD82, CD86, CD8B, CD96, CDA, CDC25B, CDCA7, CDH13, CDH18, CDH2, CDH22, CDH23, CDH26, CDH3, CDH4, CDH8, CDHR5, CDK14, CDK2AP1, CDSN, CDYL, CEACAM3, CECR2, CELF1, CELF4, CELSR1, CEP128, CES5A, CFB, CFDP1, CHAT, CHD2, CHD5, CHD8, CHFR, CHGA, CHI3L2, CHKB, CHLSN, CHMP1A, CHN2, CHRM1, CHRNA3, CHRNA4, CHRNB4, CHRNE, CHST1, CHST11, CHST13, CHST15, CHST4, CHST8, CHSY1, CIDEB, CIZ1, CKLF, CKLF-CMTM1, CLCF1, CLCN5, CLDN10, CLDN11, CLDN4, CLDN6, CLDN9, CLEC16A, CLEC3B, CLGN, CLIC1, CLIC6, CLK3, CLN8, CLSTN1, CLTCL1, CLU, CMC4, CMIP, CMSS1, CMTM7, CMYA5, CNIH3, CNKSR3, CNPY1, CNPY4, CNTF, CNTN1, CNTROB, COASY, COL11A2, COL14A1, COL18A1, COL20A1, COL23A1, COL26A1, COL4A1, COL4A2, COL5A1, COL9A3, COLEC11, COMT, COPS5, CORIN, CORO7, COTL1, COX19, COX6B2, COXFA4L3, CPB2, CPEB1, CPLX1, CPLX2, CPNE2, CPNE5, CPNE7, CPQ, CPT1C, CPVL, CPXM2, CR1L, CRADD, CREB3L3, CRHBP, CRLF1, CRNKL1, CRTAC1, CRYBA2, CRYBB2, CSF1R, CSF2RB, CSF3R, CSGALNACT1, CSMD1, CSNK1D, CSNK2B, CSPP1, CSRP1, CSTPP1, CTDP1, CTIF, CTNNA1, CTNNA2, CTPS1, CTSD, CTSG, CTSH, CTTNBP2, CUEDC1, CUL1, CUX1, CUX2, CXCL12, CXXC5, CYB5D1, CYB5R3, CYFIP1, CYFIP2, CYGB, CYP1B1, CYP26C1, CYP2E1, CYP4F11, CYP4V2, CYTH1, CYTIP, DAAM2, DAB1, DAND5, DAXX, DCAF4L1, DCBLD1, DCDC1, DCDC2C, DCHS2, DCLK1, DCPS, DCTN2, DDAH2, DDN, DDO, DDR1, DENND2A, DENND2D, DENND3, DGKA, DGKD, DGKH, DGKI, DGKQ, DHX16, DIDO1, DIO2, DIO3, DIP2C, DISP1, DLEC1, DLG2, DLG3, DLG4, DLGAP1, DLGAP2, DLGAP4, DLK1, DLL1, DLL3, DLX1, DMD, DMGDH, DMKN, DMPK, DMRT1, DMWD, DNAAF1, DNAH10, DNAH17, DNAH3, DNAI2, DNAJB6, DNAJC17, DNASE1L1, DNASE1L3, DNER, DNHD1, DOC2A, DOCK10, DOK1, DOK2, DOK7, DPH1, DPM2, DPM3, DPP10, DPP4, DPP6, DPYS, DPYSL2, DRAM1, DRAXIN, DRC4, DSCAM, DSCAML1, DSE, DST, DTX1, DUOX2, DUOXA1, DUOXA2, DXO, DYRK4, EBF1, EBF3, EBF4, ECE1, EDA, EEF1A2, EEF1D, EEF1G, EFHC2, EFNB1, EGFL6, EGFLAM, EGFR, EGLN3, EHD1, EHF, EHMT2, EID3, EIF2B5, EIF4A2, EIF4G1, EIF5A2, ELANE, ELAVL4, ELFN2, ELK3, ELMO1, ELOVL3, EMC4, EML3, EMP3, EN1, ENTPD1, ENTPD4, EP400, EPB41, EPB41L3, EPCAM, EPDR1, EPHA10, EPHA4, EPPIN, EPS8L1, EPS8L2, ERC1, ERCC1, ERG, ERGIC1, ERI3, ERICH1, ERN1, ESM1, ESR1, ESR2, ESRRB, ETFA, ETS1, ETV7, EVA1C, EVL, EVX1, EXD3, EXOC1, EXOC3L4, EXOSC7, EXPH5, EYA2, FAIM2, FAM110B, FAM117A, FAM120B, FAM124B, FAM13A, FAM163B, FAM174B, FAM47E, FAM53B, FANCE, FAR2, FARP1, FAT3, FBLIM1, FBLN1, FBLN2, FBRSL1, FBXL14, FBXL16, FBXL18, FBXL19, FBXO16, FBXO2, FBXO21, FBXO24, FBXO41, FBXO44, FCHO1, FES, FEZ2, FFAR2, FGD1, FGD5, FGF1, FGF11, FGF12, FGF23, FGFR1, FGFR2, FHAD1, FHL3, FILIP1, FIP1L1, FIRRM, FLI1, FLOT1, FLT1, FLT3, FMN1, FMNL1, FMNL3, FMO1, FOXA1, FOXH1, FOXJ1, FOXK1, FOXL2, FOXP1, FPR1, FPR2, FRMD4A, FRMD4B, FRMD6, FSCN1, FSD1, FSIP1, FSTL4, FTO, FURIN, FUT5, FUT7, FXYD1, FXYD2, FXYD3, FXYD6, FYN, FZD10, FZD7, G0S2, GABBR1, GABRB3, GABRD, GABRG3, GAL3ST1, GALC, GALNT14, GALNT18, GALNT2, GALNT6, GALNT7, GALNT8, GALNT9, GALT, GARIN5B, GAS7, GATA4, GATAD2A, GCSAML, GDF7, GFI1, GFOD1, GFPT2, GFRA3, GGACT, GHITM, GIMAP4, GIMAP5, GIMAP7, GIPR, GIT1, GJB6, GLB1L2, GLIS3, GLT1D1, GLYATL1, GLYATL2, GML, GNA12, GNA15, GNAL, GNAO1, GNAS, GNG2, GNG4, GNG7, GNGT2, GOPC, GORASP2, GOSR2, GP5, GPANK1, GPC5, GPD2, GPLD1, GPM6B, GPR107, GPR119, GPR146, GPR15LG, GPR176, GPR19, GPR35, GPR62, GPR68, GPR78, GPRC5C, GPRIN3, GPSM1, GPSM3, GPT2, GPX3, GRAMD1B, GRAMD4, GRAP2, GRB10, GREB1, GRHL3, GRIA3, GRID1, GRIK4, GRIN1, GRIN2A, GRK5, GRM1, GRM4, GRM7, GRM8, GSAP, GSC2, GSN, GSTM2, GSTM3, GSTM5, GSTO1, GTF2H4, H6PD, HAND2, HAUS7, HAVCR2, HBE1, HBG2, HCAR1, HCFC1, HCK, HCN2, HDAC4, HDAC9, HECW1, HECW2, HES3, HGF, HHEX, HHIP, HHIPL1, HIBADH, HIC1, HIGD1A, HIRA, HIVEP3, HK1, HK3, HLA-DMA, HLA-DPA1, HLA-DPB1, HLA-DQB2, HLA-F, HLX, HMBOX1, HMCES, HMGCL, HMGN5, HMOX2, HMX2, HNF4A, HNRNPH1, HOOK2, HOPX, HOXA10, HOXA11, HOXA13, HOXA3, HOXA4, HOXA7, HOXA9, HOXB2, HOXB3, HOXB5, HOXB6, HOXB7, HOXC10, HOXC13, HOXC4, HOXC6, HOXD10, HOXD3, HOXD9, HPCAL1, HPD, HPS4, HRAS, HS1BP3, HS3ST2, HS3ST3B1, HSD11B1, HSD17B12, HSD17B2, HSD17B8, HSPA2, HSPBAP1, HSPG2, HTATIP2, HTR2A, HTR4, HTR5A, HTRA1, HUS1, ICAM2, ICAM5, ID3, IFFO2, IFIT3, IFITM1, IFITM2, IFRD1, IFT122, IGF1R, IGF2, IGF2BP1, IGF2BP2, IGF2R, IGFL2, IGSF1, IGSF21, IGSF9B, IKZF1, IL12RB1, IL16, IL17D, IL17RC, IL17RD, IL17RE, IL18BP, IL18RAP, IL1R1, IL1RN, IL32, IL4I1, IL5RA, IL6R, IL7R, ILDR1, INF2, INO80, INPP5A, INS-IGF2, INSM1, INTS3, IQCJ-SCHIP1, IQSEC3, IRAK3, IRF1, IRF6, IRF7, IRS2, IRX4, IRX6, ISLR2, ITFG2, ITGA6, ITGA9, ITGAE, ITGAL, ITGB1, ITGB2, ITGB5, ITGB6, ITGB7, ITGBL1, ITK, ITPK1, ITPKB, ITPR1, JAKMIP1, JAKMIP3, JARID2, JMJD8, JPH3, JSRP1, KALRN, KANK3, KAT6B, KAT7, KAZN, KBTBD11, KCNA2, KCNA6, KCNAB1, KCNAB2, KCNAB3, KCNB2, KCNH1, KCNIP1, KCNIP4, KCNJ15, KCNJ5, KCNJ8, KCNJ9, KCNK10, KCNK12, KCNK2, KCNMA1, KCNMB1, KCNMB2, KCNN3, KCNQ1, KCNQ2, KCNS1, KCNT1, KDM2B, KDM6B, KIAA0319L, KIAA0513, KIAA0930, KIAA1217, KIAA1671, KIF19, KIF21B, KIF25, KIF26B, KIF9, KIFC3, KIR2DL4, KIR3DL1, KIRREL3, KLC2, KLF13, KLF4, KLF7, KLHDC4, KLHL22, KLHL26, KLHL29, KLHL3, KLHL34, KLK12, KLK7, KLK8, KLK9, KNDC1, KRABD1, KRT7, KRT80, KRTCAP3, KSR1, KSR2, L1CAM, LAG3, LAMA3, LAMA4, LAMB1, LAX1, LCK, LCLAT1, LCN6, LCP2, LDB1, LDB2, LDHC, LDLRAD4, LEF1, LGALS3, LGI4, LGMN, LGR6, LHFPL3, LHFPL4, LHPP, LHX6, LILRA4, LILRB1, LILRB4, LIMCH1, LIME1, LIMK2, LIMS1, LIMS2, LINGO1, LINGO3, LIPA, LIPC, LITAF, LMF1, LMO2, LMO3, LMO7, LMTK1, LMTK3, LNX1, LONP1, LOX, LOXL2, LOXL3, LPIN1, LPL, LPO, LPP, LRCH4, LRCOL1, LRFN2, LRP2BP, LRP5, LRRC14B, LRRC15, LRRC2, LRRC24, LRRC26, LRRC27, LRRC34, LRRC4B, LRRC56, LRRC8B, LRRFIP1, LRTM2, LSAMP, LSP1, LST1, LTB, LTB4R, LTB4R2, LTBP3, LTBR, LY6G5B, LY86, LY9, LYNX1, LYPD5, LZTFL1, LZTS1, LZTS2, LZTS3, MAB21L3, MACF1, MACROD2, MAD1L1, MADD, MAEA, MAF1, MAFG, MAG, MAGED1, MAL, MAML2, MAML3, MAMLD1, MAN1C1, MAN2A2, MAP3K14, MAP3K2, MAP4K4, MAP7, MAP7D2, MAPK10, MAPK4, MAPK8IP3, MAPKBP1, MARK2, MARK4, MAST1, MAST4, MATN4, MATR3, MAZ, MBNL2, MBP, MCC, MCF2L, MCF2L2, MCPH1, MCTS1, MDC1, MED12, MED12L, MED13L, MED15, MEF2A, MEF2C, MEFV, MEGF11, MEGF6, MEIS1, MEOX1, MEST, METAP1D, METTL22, METTL24, MFAP5, MFRP, MFSD1, MGAT1, MGAT4A, MGAT4B, MGLL, MGMT, MGRN1, MGST1, MIB2, MICAL2, MID1, MIP, MKLN1, MKRN3, MKS1, MLLT6, MMACHC, MME, MMP17, MMP23B, MMP9, MMRN2, MOBP, MORN1, MOV10L1, MPDU1, MPG, MPP1, MRGPRF, MROH6, MRPS22, MRPS34, MS4A3, MSH2, MSH5, MSI2, MSL3, MSRA, MSRB3, MSX1, MTA2, MTA3, MTCL3, MTCP1, MTHFD1L, MTHFD2, MTMR1, MTMR7, MUC2, MUC20, MUC4, MUC5B, MUC6, MX2, MXD3, MXRA8, MYBPC2, MYH14, MYH9, MYL12A, MYO10, MYO18B, MYO1H, MYO7A, MYO9B, MYOM2, MYRF, MYT1, MYT1L, MZF1, NAA60, NAALAD2, NAALADL1, NADK, NADSYN1, NAP1L4, NAPSA, NAV1, NAV2, NCALD, NCAM1, NCAN, NCK2, NCKAP5, NCOR2, NDRG4, NDST1, NDUFA10, NDUFAF6, NDUFB8, NDUFS2, NECAB1, NECAB3, NEDD4L, NEFM, NEK6, NEURL1B, NFATC1, NFATC2, NFE2L3, NFIC, NFIX, NINJ2, NKAIN3, NKD2, NKX2-4, NKX3-2, NLGN3, NLRC4, NLRX1, NMBR, NME3, NME4, NMRAL1, NNAT, NOD2, NOP56, NOP9, NOS1, NOTCH4, NOX5, NPAS3, NPHS1, NPHS2, NPLOC4, NPY, NR0B1, NR1H2, NR1H3, NR1I2, NR5A2, NRBP1, NREP, NRG2, NRROS, NRXN1, NRXN2, NRXN3, NSG1, NSMCE1, NSMCE2, NT5C2, NT5DC3, NTF3, NTM, NTNG1, NTRK1, NTRK2, NTSR1, NUMB, NUP210L, NWD1, NXN, NXPE3, NXPH1, NYNRIN, OBSCN, OCIAD2, OGFOD3, OLIG2, OPA3, OPCML, OR2L13, OR52B2, OR8B4, ORAI3, OSBPL10, OSBPL5, OSGIN1, OTOG, OTUD6A, OTUD7A, OVOL2, P2RX5, PABPC5, PACRG, PACS2, PACSIN1, PADI2, PAH, PALD1, PALLD, PALM, PALMD, PAPLN, PAPOLA, PARD6G, PARM1, PARVB, PARVG, PATL2, PAX2, PAX7, PAX8, PBX1, PBX2, PC, PCBP2, PCBP3, PCBP4, PCDHA1, PCDHA10, PCDHA11, PCDHA12, PCDHA2, PCDHA3, PCDHA4, PCDHA5, PCDHA6, PCDHA7, PCDHA8, PCDHA9, PCDHB2, PCDHGA1, PCDHGA10, PCDHGA11, PCDHGA12, PCDHGA2, PCDHGA3, PCDHGA4, PCDHGA5, PCDHGA6, PCDHGA7, PCDHGA8, PCDHGA9, PCDHGB1, PCDHGB2, PCDHGB3, PCDHGB4, PCDHGB6, PCDHGB7, PCGF3, PCSK2, PCSK6, PCYOX1, PCYT1A, PDCD6, PDE10A, PDE11A, PDE2A, PDE4D, PDE6B, PDE7B, PDE9A, PDGFC, PDGFRB, PDIA6, PDXK, PDYN, PDZRN3, PDZRN4, PEBP4, PECR, PENK, PER2, PF4, PFDN6, PFKFB1, PFKM, PFKP, PGBD5, PGLYRP1, PGLYRP2, PHACTR1, PHACTR3, PHC2, PHF21A, PHF21B, PHKG2, PHLDB1, PHLDB2, PHRF1, PIGL, PIGS, PIGX, PIK3CD, PIK3R1, PIK3R5, PIM2, PIN4, PIP4K2A, PIP5K1B, PIP5K1C, PIPOX, PISD, PITPNA, PITPNC1, PITPNM2, PITX1, PITX2, PKD1L2, PKHD1, PKNOX2, PLA2G4C, PLA2G4D, PLAGL1, PLAT, PLCB2, PLCE1, PLCG2, PLCH1, PLCH2, PLCXD3, PLD3, PLEC, PLEKHA2, PLEKHA4, PLEKHA6, PLEKHA7, PLEKHB1, PLEKHG1, PLEKHG3, PLEKHG4B, PLEKHG5, PLEKHO1, PLIN5, PLS3, PLXNA4, PLXNC1, PLXND1, PMEPA1, PNKD, PNMA3, PNMT, PNOC, PNPLA7, POFUT4, POMC, POU2F2, POU5F1, POU6F2, PPARA, PPARGC1A, PPFIA3, PPFIBP2, PPL, PPP1CA, PPP1R10, PPP1R16A, PPP1R17, PPP1R18, PPP1R1B, PPP1R3C, PPP1R3E, PPP2R2C, PPP2R5C, PPT2, PRAP1, PRCD, PRDM1, PRDM11, PRDM16, PRDM2, PREX1, PRF1, PRICKLE2, PRKAG2, PRKAR1B, PRKCA, PRKCB, PRKCG, PRKCH, PRKCQ, PRKCZ, PRKD2, PRLHR, PRLR, PRMT8, PRPH, PRPH2, PRR5, PRR5-ARHGAP8, PRR5L, PRSS22, PRSS23, PRSS3, PRTG, PRTN3, PRUNE2, PSD2, PSD3, PSD4, PSEN1, PSEN2, PSMA1, PSMA8, PSMB8, PSMB9, PSMD6, PSMG2, PSORS1C1, PSTK, PTGER2, PTGER3, PTGR3, PTH1R, PTHLH, PTP4A2, PTPN6, PTPRE, PTPRH, PTPRN2, PTPRR, PTPRT, PTPRU, PURA, PVALB, PWWP2B, PXN, PYGL, QTGAL, RAB1B, RAB31, RAB34, RAB37, RAB38, RABGAP1L, RAC2, RAD51B, RADIL, RAI1, RALGPS1, RAMP1, RAP1A, RAP1GAP2, RAPGEF2, RAPGEF3, RAPGEF4, RAPGEFL1, RARG, RASA3, RASAL1, RASGEF1B, RASGEF1C, RASGRF2, RASSF1, RASSF2, RASSF5, RBFOX1, RBFOX3, RBM20, RBMS3, RBPJL, RCAN1, RCAN2, RCAN3, RCVRN, RDH13, RECQL5, RENBP, RERE, RETN, RFPL2, RFTN1, RGCC, RGL2, RGL3, RGMA, RGN, RGS12, RGS20, RGS22, RGS3, RGS4, RGS6, RHBDF1, RHBDL1, RHOD, RHOF, RHOH, RIMBP2, RIN2, RING1, RINL, RMI2, RNF145, RNF151, RNF157, RNF166, RNF180, RNF19A, RNF212, RNF214, RNF215, RNF220, RNF40, RNF5, RNH1, RORA, RORC, RP1, RPF2, RPH3AL, RPL13A, RPL22, RPL23A, RPL27A, RPL3, RPL36A-HNRNPH2, RPLP1, RPRML, RPS18, RPS2, RPS3A, RPS6KA2, RPTOR, RREB1, RSAD2, RSPO1, RTEL1, RTN1, RTN4, RTN4R, RUFY4, RUNX1, RUNX2, RUNX3, RUSC2, RUVBL1, RXFP3, RXRA, RXRB, RYR1, RYR3, S100A1, S100A4, SACK1A, SACK1F, SAE1, SALL3, SAMD11, SAMD14, SAMSN1, SARDH, SARM1, SBNO2, SCAMP5, SCARA5, SCHIP1, SCML4, SCNN1A, SCNN1G, SCTR, SDK1, SDR42E1, SEC14L1, SEC14L2, SEC24C, SEC31B, SECTM1, SEL1L2, SEMA4B, SEMA5A, SEMA5B, SEMA6D, SEPTIN1, SEPTIN6, SEPTIN9, SERPINA1, SERPINA5, SERPINB6, SERPINB9, SERPINF1, SERTAD2, SERTAD4, SET, SEZ6, SF3A2, SFMBT2, SFRP4, SFT2D3, SGCD, SH2D1B, SH2D6, SH3BGRL, SH3BP1, SH3BP2, SH3BP4, SH3KBP1, SH3PXD2A, SH3RF2, SH3RF3, SH3TC1, SHANK2, SHARPIN, SHISA6, SHISA7, SHROOM4, SIGIRR, SIGLEC15, SIL1, SIPA1, SIRPB2, SIX2, SKAP1, SKI, SKIC2, SKOR1, SLA2, SLAMF6, SLAMF7, SLC11A1, SLC11A2, SLC12A4, SLC12A5, SLC12A7, SLC12A8, SLC15A4, SLC16A3, SLC16A5, SLC17A5, SLC18A3, SLC1A4, SLC1A6, SLC1A7, SLC22A11, SLC22A12, SLC24A4, SLC25A18, SLC25A22, SLC25A29, SLC25A37, SLC25A48, SLC26A4, SLC26A8, SLC27A3, SLC2A4RG, SLC2A5, SLC34A1, SLC35F3, SLC37A1, SLC37A3, SLC38A10, SLC38A4, SLC38A8, SLC39A11, SLC39A7, SLC3A2, SLC43A2, SLC44A3, SLC44A4, SLC45A1, SLC45A4, SLC47A1, SLC4A8, SLC51A, SLC5A1, SLC5A4, SLC5A9, SLC6A1, SLC6A12, SLC6A17, SLC6A18, SLC6A19, SLC6A2, SLC6A20, SLC6A3, SLC6A5, SLC7A14, SLC7A8, SLC8A1, SLC9A2, SLC9A3, SLC9A7, SLC9A9, SLC9B2, SLCO3A1, SLCO4A1, SLFN12, SLFN12L, SLIT1, SLITRK2, SLITRK5, SMAD2, SMAD3, SMAD9, SMARCD2, SMARCD3, SMCO4, SMG5, SMG6, SMIM17, SMOC2, SMTNL2, SMYD3, SNAI3, SNAP47, SNAP91, SND1, SNED1, SNRPN, SNX20, SNX29, SNX8, SORBS2, SORBS3, SORCS2, SORL1, SORT1, SP6, SP7, SPAG6, SPATA13, SPATA18, SPATA20, SPATA22, SPATA33, SPC25, SPEF2, SPEG, SPG7, SPIB, SPMAP2L, SPMIP6, SPOCD1, SPOCK2, SPON1, SPRN, SPRYD4, SPSB1, SPSB3, SPTBN1, SPTBN4, SPTBN5, SREBF1, SRGAP3, SRGN, SRL, SRPRB, SRPX, SRRD, SRRM3, SRSF10, SSBP3, SSH1, SSH3, SSPN, ST18, ST3GAL4, ST6GALNAC5, ST8SIA1, STAG3, STAMBPL1, STARD3, STARD8, STAT3, STAT4, STIM1, STK10, STK17B, STK24, STK32C, STON1, STON1-GTF2A1L, STRA6, STRADB, STUB1, SUB1, SULF2, SULT4A1, SUN1, SUSD4, SVIL, SVOPL, SYBU, SYCP2L, SYK, SYN1, SYN2, SYNE1, SYNE2, SYNGAP1, SYNGR1, SYNPO, SYNPR, SYT12, SYT3, SYT8, TACC2, TACSTD2, TAF1, TAF1D, TAF4, TAF6, TAL1, TAOK3, TAP1, TAP2, TAPBP, TBATA, TBC1D1, TBC1D10C, TBC1D14, TBC1D2, TBC1D5, TBCA, TBCD, TBCK, TBX21, TBX3, TBX4, TBXAS1, TC2N, TCAP, TCEA2, TCL1A, TEC, TECTA, TEKTL1, TENM2, TENM3, TENM4, TERT, TESC, TESPA1, TET1, TEX101, TFR2, TG, TGFB1, TGOLN2, THADA, THBS2, THEMIS2, THSD4, TIAM1, TIAM2, TIGIT, TIMM10B, TIMP1, TIMP2, TJP1, TK2, TLCD1, TLE2, TLE3, TLL2, TLN2, TLR5, TM7SF2, TMBIM1, TMC5, TMC6, TMC8, TMCC1, TMEM102, TMEM108, TMEM121, TMEM132B, TMEM132D, TMEM132E, TMEM151B, TMEM154, TMEM163, TMEM164, TMEM169, TMEM178A, TMEM179, TMEM184B, TMEM200C, TMEM210, TMEM235, TMEM244, TMEM258, TMEM52B, TMEM63C, TMEM72, TMEM79, TMEM86A, TMEM88, TMEM91, TMIGD2, TMPRSS6, TNF, TNFAIP8, TNFRSF12A, TNFRSF1A, TNFRSF1B, TNFRSF25, TNFSF12, TNFSF12-TNFSF13, TNK1, TNK2, TNNI2, TNNT2, TNNT3, TNR, TNS3, TNXB, TOLLIP, TONSL, TOR3A, TOX, TOX2, TP53I11, TP73, TPD52, TPM3, TPM4, TPO, TPRG1, TRABD, TRABD2B, TRAF3, TRAF3IP3, TRAK2, TRAPPC1, TRAPPC9, TREM2, TRIL, TRIM10, TRIM15, TRIM31, TRIM34, TRIM40, TRIM5, TRIM6-TRIM34, TRIM67, TRIM7, TRIO, TRPC3, TRPC5, TRPM1, TRPM2, TRPM5, TRPV3, TSC22D3, TSHR, TSHZ2, TSPAN3, TSPAN31, TSPAN32, TSPAN4, TSPAN9, TSPEAR, TTC6, TTC7A, TTC7B, TTLL10, TTLL11, TTLL3, TTYH1, TUBB, TUBGCP2, TUT1, TXNRD1, TXNRD2, UBA1, UBAC2, UBASH3A, UBE2E2, UBE2H, UBE2I, UBE2L3, UBTD1, UBXN11, UBXN2A, UCKL1, UEVLD, UGT8, UHRF1, UMODL1, UNC13A, UNC5A, UNC79, UNKL, UPK1B, UPK3A, UPK3B, UPP1, UPRT, USB1, USF1, USH1C, USHBP1, USP2, USP29, USP4, USP44, USP6, USP7, UTRN, VAC14, VAMP5, VARS2, VAV2, VBP1, VGLL2, VHL, VOPP1, VPS37B, VPS51, VPS52, VPS53, VSX1, VWA2, VWA3B, VWA5B1, VWA7, VWDE, VWF, WBP1L, WDFY4, WDR24, WDR25, WDR33, WDR45, WDR46, WDR82, WDR86, WEE1, WFDC13, WFDC2, WFDC6, WHR1, WNK2, WNK4, WNT10A, WNT11, WNT3A, WNT4, WNT5B, WNT6, WNT7B, WT1, WWC3, WWOX, WWP2, XDH, XRCC3, XXYLT1, XYLT1, YBEY, YPEL2, YWHAZ, ZAP70, ZBED3, ZBTB22, ZBTB32, ZBTB38, ZBTB46, ZC3H12D, ZC3H3, ZC3H4, ZCCHC14, ZDHHC11, ZDHHC11B, ZDHHC14, ZDHHC7, ZFHX3, ZFP36L1, ZFP57, ZFP92, ZFPM1, ZFR2, ZFYVE19, ZFYVE21, ZFYVE28, ZGPAT, ZIC1, ZIC4, ZMIZ1, ZMYND8, ZNF19, ZNF22, ZNF232, ZNF236, ZNF263, ZNF319, ZNF331, ZNF347, ZNF385A, ZNF395, ZNF415, ZNF423, ZNF48, ZNF507, ZNF511, ZNF512B, ZNF516, ZNF573, ZNF577, ZNF580, ZNF581, ZNF608, ZNF627, ZNF653, ZNF674, ZNF707, ZNF709, ZNF710, ZNF75D, ZNF775, ZNF782, ZNF785, ZNF98, ZNFX1, ZNRF1, ZNRF3, ZPBP2, ZSCAN18
